Gene lists read by software from the paper's tables and supplementary files (Rummagene). Names were converted to human gene symbols, whatever the organism studied; row order is not kept.

Genes (199): ABCB6 ADORA2B AGL AGRN AK3 AK4 AKR1A1 ALDH7A1 ALDH9A1 ALDOA ALDOB ALG1 ANG ANGPTL4 ANKZF1 ARPP19 ARTN AURKA B3GALT6 B3GAT1 B3GAT3 B3GNT3 B4GALT1 B4GALT2 B4GALT4 B4GALT7 BIK BPNT1 CACNA1H CAPN5 CASP6 CD44 CDK1 CENPA CHPF CHPF2 CHST1 CHST12 CHST2 CHST4 CHST6 CITED2 CLDN3 CLDN9 CLN6 COG2 COL5A1 COPB2 CTH CXCR4 CYB5A DCN DDIT4 DEPDC1 DLD DPYSL4 DSC2 ECD EFNA3 EGFR EGLN3 ELF3 ENO1 ENO2 ERO1A EXT1 EXT2 FAM162A FBP2 FKBP4 FUT8 G6PD GAL3ST1 GALE GALK1 GALK2 GAPDHS GCLC GFPT1 GFUS GLCE GLRX GMPPA GMPPB GNE GNPDA1 GOT1 GOT2 GPC1 GPC3 GPC4 GPR87 GUSB GYS1 GYS2 HAX1 HDLBP HK2 HMMR HOMER1 HS2ST1 HS6ST2 HSPA5 IDH1 IDUA IER3 IGFBP3 IL13RA1 IRS2 ISG20 KDELR3 KIF20A KIF2A LCT LDHA LDHC LHPP LHX9 MDH1 MDH2 ME1 ME2 MED24 MERTK MET MIF MIOX MPI MXI1 NANP NASP NDST3 NDUFV3 NOL3 NSDHL NT5E P4HA1 P4HA2 PAM PAXIP1 PC PDK3 PFKFB1 PFKP PGAM1 PGAM2 PGLS PGM2 PHKA2 PKM PKP2 PLOD1 PLOD2 PMM2 POLR3K PPFIA4 PPIA PPP2CB PRPS1 PSMC4 PYGB PYGL QSOX1 RARS1 RBCK1 RPE RRAGD SAP30 SDC1 SDC2 SDC3 SDHC SLC16A3 SLC25A10 SLC25A13 SLC35A3 SLC37A4 SOD1 SOX9 SPAG4 SRD5A3 STC1 STC2 STMN1 TALDO1 TFF3 TGFA TGFBI TKTL1 TPBG TPI1 TPST1 TXN UGP2 VCAN VEGFA VLDLR XYLT2 ZNF292
Column: v1.xml-Supplementary_Table_1-Gene_Symbol

Genes (200): ABCB6 ADORA2B AGL AGRN AK3 AK4 AKR1A1 ALDH7A1 ALDH9A1 ALDOA ALDOB ALG1 ANG ANGPTL4 ANKZF1 ARPP19 ARTN AURKA B3GALT6 B3GAT1 B3GAT3 B3GNT3 B4GALT1 B4GALT2 B4GALT4 B4GALT7 BIK BPNT1 CACNA1H CAPN5 CASP6 CD44 CDK1 CENPA CHPF CHPF2 CHST1 CHST12 CHST2 CHST4 CHST6 CITED2 CLDN3 CLDN9 CLN6 COG2 COL5A1 COPB2 CTH CXCR4 CYB5A DCN DDIT4 DEPDC1 DLD DPYSL4 DSC2 ECD EFNA3 EGFR EGLN3 ELF3 ENO1 ENO2 ERO1A EXT1 EXT2 FAM162A FBP2 FKBP4 FUT8 G6PD GAL3ST1 GALE GALK1 GALK2 GAPDHS GCLC GFPT1 GFUS GLCE GLRX GMPPA GMPPB GNE GNPDA1 GOT1 GOT2 GPC1 GPC3 GPC4 GPR87 GUSB GYS1 GYS2 HAX1 HDLBP HK2 HMMR HOMER1 HS2ST1 HS6ST2 HSPA5 IDH1 IDUA IER3 IGFBP3 IL13RA1 IRS2 ISG20 KDELR3 KIF20A KIF2A LCT LDHA LDHC LHPP LHX9 MDH1 MDH2 ME1 ME2 MED24 MERTK MET MIF MIOX MPI MXI1 NANP NASP NDST3 NDUFV3 NOL3 NSDHL NT5E P4HA1 P4HA2 PAM PAXIP1 PC PDK3 PFKFB1 PFKP PGAM1 PGAM2 PGK1 PGLS PGM2 PHKA2 PKM PKP2 PLOD1 PLOD2 PMM2 POLR3K PPFIA4 PPIA PPP2CB PRPS1 PSMC4 PYGB PYGL QSOX1 RARS1 RBCK1 RPE RRAGD SAP30 SDC1 SDC2 SDC3 SDHC SLC16A3 SLC25A10 SLC25A13 SLC35A3 SLC37A4 SOD1 SOX9 SPAG4 SRD5A3 STC1 STC2 STMN1 TALDO1 TFF3 TGFA TGFBI TKTL1 TPBG TPI1 TPST1 TXN UGP2 VCAN VEGFA VLDLR XYLT2 ZNF292
Column: v1.xml-Supplementary_Table_1-Ensembl_Gene_ID

Genes (200): ABCB7 ACAA1 ACAA2 ACADM ACADSB ACADVL ACAT1 ACO2 AFG3L2 AIFM1 ALAS1 ALDH6A1 ATP1B1 ATP5F1A ATP5F1B ATP5F1C ATP5F1D ATP5F1E ATP5MC1 ATP5MC2 ATP5MC3 ATP5ME ATP5MF ATP5MG ATP5PB ATP5PD ATP5PF ATP5PO ATP6AP1 ATP6V0B ATP6V0C ATP6V0E1 ATP6V1C1 ATP6V1D ATP6V1E1 ATP6V1F ATP6V1G1 ATP6V1H BAX BCKDHA BDH2 CASP7 COX10 COX11 COX15 COX17 COX4I1 COX5A COX5B COX6A1 COX6B1 COX6C COX7A2 COX7A2L COX7B COX7C COX8A COXFA4 CPT1A CS CYB5A CYB5R3 CYC1 CYCS DECR1 DLAT DLD DLST ECH1 ECHS1 ECI1 ETFA ETFB ETFDH FDX1 FH FXN GLUD1 GOT2 GPI GPX4 GRPEL1 HADHA HADHB HCCS HSD17B10 HSPA9 HTRA2 IDH1 IDH2 IDH3A IDH3B IDH3G IMMT ISCA1 ISCU LDHA LDHB LRPPRC MAOB MDH1 MDH2 MFN2 MGST3 MPC1 MRPL11 MRPL15 MRPL34 MRPL35 MRPS11 MRPS12 MRPS15 MRPS22 MRPS30 MTRF1 MTRR MTX2 NDUFA1 NDUFA2 NDUFA3 NDUFA5 NDUFA6 NDUFA7 NDUFA8 NDUFA9 NDUFAB1 NDUFB1 NDUFB2 NDUFB3 NDUFB4 NDUFB5 NDUFB6 NDUFB7 NDUFB8 NDUFC1 NDUFC2 NDUFS1 NDUFS2 NDUFS3 NDUFS4 NDUFS6 NDUFS7 NDUFS8 NDUFV1 NDUFV2 NNT NQO2 OAT OGDH OPA1 OXA1L PDHA1 PDHB PDHX PDK4 PDP1 PHB2 PHYH PMPCA POLR2F POR PRDX3 RETSAT RHOT1 RHOT2 SDHA SDHB SDHC SDHD SLC25A11 SLC25A12 SLC25A20 SLC25A3 SLC25A4 SLC25A5 SLC25A6 SUCLA2 SUCLG1 SUPV3L1 SURF1 TCIRG1 TIMM10 TIMM13 TIMM17A TIMM50 TIMM8B TIMM9 TOMM22 TOMM70 UQCR10 UQCR11 UQCRB UQCRC1 UQCRC2 UQCRFS1 UQCRH UQCRQ VDAC1 VDAC2 VDAC3
Column: v1.xml-Supplementary_Table_2-Gene_Symbol; v1.xml-Supplementary_Table_2-Ensembl_Gene_ID

Genes (146): ABCD3 ACOX2 ALG13 ANGEL2 ARRDC4 ASPNAT B9D2 BCDIN3D BRIP1 BRMS1 C1orf122 C1orf74 C8orf48 C9orf85 CCNE2 CHAC2 CHTF8 CLN6 CRBN CROT CXCL12 CYB5D1 CYP20A1 DDX51 DDX56 DNAJC30 DOHH DTYMK DUS3L DYNLRB2 E2F2 EAF2 EIF1 EIF6 EXOSC4 FASTKD3 FASTKD5 FBXO9 FGFBP2 G3BP2 GEM GINS3 GNPNAT1 GPN2 HSCB IKZF5 IL20 ING3 INTS5 JMJD4 KBTBD8 KLB LCMT2 MAGEH1 MAT2A MED10 MED19 MED22 MED6 MRPL54 MRPS11 MRPS31 MTG1 MTHFS NAA10 NARF NDST4 NPM1 NPY5R ODC1 ORC5 PDSS1 PEX12 PGBD1 PHOSPHO2 PIGP POGLUT1 POLE2 POLE3 POLR1C POLR3C PPIF PQBP1 PRIM1 PRKAB1 PRSS23 PSPC1 RAD51AP1 RBM3 RBM45 RBM4B RBM5 RDH13 RFXANK RHOH RIBC2 RIPK1 RMI1 RNF25 RNFT1 RPA2 RPL22L1 RPP40 SENP8 SETMAR SFPQ SGCG SIAH2 SIDT1 SKA3 SLC26A2 SRSF1 SRSF6 STC1 TEX14 TEX261 THNSL1 TIFA TIPIN TOE1 TRIM59 TRMT61A TRPM2 TSEN2 TSPAN5 TTC32 TXNL4B UFSP1 UGT2B15 URM1 UTP14A WDR5B WDR73 YBX1 ZBED8L ZBTB1 ZBTB2 ZC3H8 ZFP3 ZNF180 ZNF22 ZNF232 ZNF302 ZNF596 ZNF670 ZNF76
Column: v1.xml-Supplementary_Table_3-Gene_Symbol

Genes (147): ABCD3 ACOX2 ALG13 AMD1 ANGEL2 ARRDC4 ASPNAT B9D2 BCDIN3D BRIP1 BRMS1 C1orf122 C1orf74 C8orf48 C9orf85 CCNE2 CHAC2 CHTF8 CLN6 CRBN CROT CXCL12 CYB5D1 CYP20A1 DDX51 DDX56 DNAJC30 DOHH DTYMK DUS3L DYNLRB2 E2F2 EAF2 EIF1 EIF6 EXOSC4 FASTKD3 FASTKD5 FBXO9 FGFBP2 G3BP2 GEM GINS3 GNPNAT1 GPN2 HSCB IKZF5 IL20 ING3 INTS5 JMJD4 KBTBD8 KLB LCMT2 MAGEH1 MAT2A MED10 MED19 MED22 MED6 MRPL54 MRPS11 MRPS31 MTG1 MTHFS NAA10 NARF NDST4 NPM1 NPY5R ODC1 ORC5 PDSS1 PEX12 PGBD1 PHOSPHO2 PIGP POGLUT1 POLE2 POLE3 POLR1C POLR3C PPIF PQBP1 PRIM1 PRKAB1 PRSS23 PSPC1 RAD51AP1 RBM3 RBM45 RBM4B RBM5 RDH13 RFXANK RHOH RIBC2 RIPK1 RMI1 RNF25 RNFT1 RPA2 RPL22L1 RPP40 SENP8 SETMAR SFPQ SGCG SIAH2 SIDT1 SKA3 SLC26A2 SRSF1 SRSF6 STC1 TEX14 TEX261 THNSL1 TIFA TIPIN TOE1 TRIM59 TRMT61A TRPM2 TSEN2 TSPAN5 TTC32 TXNL4B UFSP1 UGT2B15 URM1 UTP14A WDR5B WDR73 YBX1 ZBED8L ZBTB1 ZBTB2 ZC3H8 ZFP3 ZNF180 ZNF22 ZNF232 ZNF302 ZNF596 ZNF670 ZNF76
Column: v1.xml-Supplementary_Table_3-Ensembl_Gene_ID

Paper: PMC13736941
